Gene lists read by software from the paper's tables and supplementary files (Rummagene). Names were converted to human gene symbols, whatever the organism studied; row order is not kept.

Genes (233): AADACL4, ACER2, ACTR6, AK2, AMDHD2, ANAPC4, ANGEL1, ANKRD31, ARFGAP2, ARHGAP40, ASNS, ATP6V0A2, ATP6V1C1, AWAT1, B3GNT2, BAG4, BBS12, BMF, C2orf92, C5, CABP7, CALML4, CAMTA2, CANX, CAPG, CAPN7, CARM1, CCL28, CCNJ, CD80, CDC123, CDH5, CELA2B, CES3, CFAP144, CHTOP, CLPSL1, COX10, CPB2, CPSF4L, CROT, CRYBA4, CSNK2A2, CSPG5, CXorf58, CYP4B1, DDB2, DIDO1, DIPK1A, DNMT3B, EAPP, EIF4E1B, ELAPOR2, ENO1, ENTREP1, ERCC3, ESD, ETFA, EVI2B, EXOC3, FADS1, FAM20C, FBH1, FLRT1, FNBP1L, FPGS, FSAF1, FYTTD1, GGT1, GINS3, GIPC1, GNG5, GNPDA2, GOSR1, GPATCH1, GPR160, GSG1, GSG1L2, HARS1, HCN4, HERC6, HGF, HNRNPH3, HSPA14, HTR5A, IBSP, ILF3, INSRR, INTS13, INTS4, IWS1, JAG1, JPT1, KCNH2, KCTD21, KIAA0586, KRT82, LCK, LMAN1L, LONRF3, LRRC8B, LRRTM3, LTF, LYPLA1, MAU2, MEIOC, MISP, MORC1, MYL9, MYLK2, NDUFAF5, NDUFB5, NICN1, NMI, NOL11, NPRL3, NR3C1, NRBF2, NT5C1A, NUDT9, NUP43, OASL, OCIAD1, OR10G4, OR10H5, OR52E5, OSR2, PAFAH1B1, PCF11, PCSK9, PHC3, PI15, PIGS, PJVK, PKD1, PKIA, PLD3, PLEKHS1, PLET1, PLXNA3, PPEF2, PPP1R21, PRELP, PRG4, PRUNE1, PSG8, PSIP1, PTAR1, PTP4A2, PTS, PYY, RAB11FIP2, RABEP1, RBBP6, RBM15B, RBM34, RBP1, RECK, RIC8A, RIOK1, RMND5B, RNF168, SALL4, SAP30BP, SBF1, SCAF4, SCAMP5, SCART1, SCN4B, SEC22C, SESN1, SFXN1, SH3YL1, SIRPA, SIRT5, SLAMF7, SLC17A1, SLC2A5, SLC3A2, SLC7A10, SMAP1, SMARCA1, SMPDL3B, SMS, SNUPN, STAMBP, STC1, STIM2, STOML3, SULT4A1, SZT2, TAOK2, TARS3, TBC1D31, TFAP2B, TFCP2, THAP3, TMEM177, TMEM26, TMOD2, TRAPPC4, TRIM11, TRIM35, TSPAN15, TTC23, TTLL8, TULP2, TXNDC11, U2AF2, UBE2L5, UBE2N, UBE3A, UBXN7, UNK, UQCC5, UROC1, VANGL2, WDR11, XPA, XRCC2, ZBBX, ZBED8L, ZCCHC4, ZNF215, ZNF415, ZNF484, ZNF528, ZNF608, ZNF626, ZNF664, ZNF689, ZNF730, ZNF79
Column: CTM2-13-e1488-s005.docx-0-Unnamed_0
Caption: the healthy control group and 211 differential eccGenes in the chronic SCZ group (Table **S3**)  Supporting Information  Click here for additional data file

Genes (10): DDB2, DNMT3B, ERCC3, JAG1, PTS, SIRT5, TAOK2, UBE3A, UROC1, XPA
Column: CTM2-13-e1488-s006.docx-0-Involved_gene
Caption: and two eccSIRT5, by both outward polymerase chain reaction (PCR) (Figure 2D and Table **S4**)  Supporting Information  Click here for additional data file

Genes (107): A2M, ABCA1, ALDH3B1, ANKHD1, ANKRD42, ANKRD50, APOL1, ARNT2, ARRDC4, BEX2, BRPF3, CALCRL, CCL2, CCL5, CCNT1, CEACAM1, CH25H, CHEK2, CITED2, CPEB2, CPEB4, CX3CL1, CXCL11, CXCL3, DEPDC7, DEPP1, DHFR2, DMRTA1, EEA1, EGLN3, EPAS1, FAM171B, FAT4, FOXO3B, GBP5, GDPD5, GEM, H1-2, H2AC25, H2AC6, H2BC21, H3-7, H3C10, H4C14, H4C8, HAS2, HIP1R, HIPK2, IDO1, IFIT2, IFNB1, IGFBP6, IL33R, INHBA, ISG20, JADE3, JUNB, JUP, KBTBD8, KCNN4, KIAA1671, KLF4, KRT15, LMBRD2, LOC102724023, LOC122539214, MAF, MBNL3, MEX3A, MGA, MMP16, MUC1, NCF2, NEDD4, NR1D1, OASL, OSGIN1, OTUD1, PCDH9, PGBD4, PLAAT4, PREPL, PRKAA2, PROX1, REL, RTP4, SCG2, SDC4, SLC38A1, SOCS4, SPRY2, STING1, STOML1, SYT14, TMEM51, TNFSF10, TYSND1, UNC5B, UNC93B1, VASN, ZDBF2, ZFP36, ZKSCAN1, ZMAT3, ZNF570, ZNF594, ZNF615
Column: CTM2-13-e1488-s009.docx-0-GeneID
Caption: 65 upregulated genes were identified in the eccTAOK2#1 transfection group (Figure 4A and Table **S7**)  Supporting Information  Click here for additional data file

Genes (105): A2M, ABCA1, ALDH3B1, ANKHD1, ANKRD42, ANKRD50, APOL1, ARNT2, ARRDC4, BEX2, BRPF3, CALCRL, CCL2, CCL5, CCNT1, CEACAM1, CH25H, CHEK2, CITED2, CPEB2, CPEB4, CX3CL1, CXCL11, CXCL3, DEPDC7, DEPP1, DHFR2, DMRTA1, EEA1, EGLN3, EPAS1, FAM171B, FAT4, FOXO3B, GBP5, GDPD5, GEM, H1-2, H2AC25, H2AC6, H2BC21, H3C10, H4C14, H4C8, HAS2, HIP1R, HIPK2, IDO1, IFIT2, IFNB1, IGFBP6, IL33R, INHBA, ISG20, JADE3, JUNB, JUP, KBTBD8, KCNN4, KIAA1671, KLF4, KRT15, LMBRD2, MAF, MBNL3, MEX3A, MGA, MMP16, MUC1, NCF2, NEDD4, NR1D1, OASL, OSGIN1, OTUD1, PCDH9, PGBD4, PLAAT4, PREPL, PRKAA2, PROX1, REL, RTP4, SCG2, SDC4, SLC38A1, SOCS4, SPRY2, STING1, STOML1, SYT14, TMEM51, TMX2, TNFSF10, TYSND1, UNC5B, UNC93B1, VASN, ZDBF2, ZFP36, ZKSCAN1, ZMAT3, ZNF570, ZNF594, ZNF615
Column: CTM2-13-e1488-s009.docx-0-Gene_symbol
Caption: 65 upregulated genes were identified in the eccTAOK2#1 transfection group (Figure 4A and Table **S7**)  Supporting Information  Click here for additional data file

Paper: PMC10667620
